Paper: PMC4134203
Gene lists read by software from the paper's tables and supplementary files (Rummagene). Names were converted to human gene symbols, whatever the organism studied; row order is not kept.

Column: pone.0104511.s010.xlsx-pairedT_prob_before_vs_after_no-Table_S2A_Genes_significantly_differentially_regulated_by_probiotic_treatment
Caption: genes or long non-coding RNA (a new feature of the Affymetrix 2.0 ST array) (**Table S2A**)  Filtered gene lists of probes differentially expressed before and after probiotic (A) and placebo (B) administration. Probe sets presented were differentially expressed ≥2-fold with a raw p-value<0.05. Two complete sample sets (before and after intervention from the same individual, 4 arrays) were obtained from the probiotic intervention and 3 sets from the placebo intervention (6 arrays).(XLSX)  Click here for additional data file
Genes (105): ABCA12, ADAMTSL4, ALOX12, ARHGAP10, ARHGAP40, ATP6V0A4, C3AR1, CASP14, CASP5, CEBPB, CLEC4D, CNFN, CR1, CRCT1, CRISP3, CRNN, CYP4F22, DGAT2, DHRS9, DMBT1, DMKN, DSG4, DUSP1, DUSP4, ECM1, EDIL3, EMP1, EPGN, EREG, ERO1A, ERV3-1, FBXW10B, FCER1A, GPNMB, GPX3, GRAMD1A, GYS2, HACD3, HEMK2, HEPHL1, HOXB13, HS3ST6, HSPA4L, IFT57, IL18, IL1RN, IL36A, IVNS1ABP, KCNJ2, KLK12, KLK5, KLK6, KLK8, KRT78, LIMK2, LIPK, LMO7, LPIN1, LRRK2, MAL, MBOAT7, MUC22, MXD1, MYEOV, NIBAN1, NPEPPS, P2RY14, PI15, PI3, PIGR, PLEKHS1, PRSS22, PTAFR, RHCG, RNF149, RNLS, S100A7, SACK1D, SBSN, SCCPDH, SLC14A1, SLC25A37, SLC6A6, SLURP1, SMC4, SNRPN, SPARCL1, SPINK5, SPINK7, SPNS2, SPRR1A, SPRY2, SYT16, TAF9B, TLR2, TMEM272, TMPRSS11B, TMPRSS11F, TNFAIP6, TNFSF15, UPK3A, VSIG10L, ZFP36, ZNF519, ZNF704
